Gene lists read by software from the paper's tables and supplementary files (Rummagene). Names were converted to human gene symbols, whatever the organism studied; row order is not kept.

Genes (16): RPS18, RPS27, RPS25, RPS17, RPS29, RPS20, RPS28, RPS21, RPS19, RPS24, HTR1E, RPS16, RPS26, FAU, RPS15, RPS23
Column: ja4c18305_si_001.pdf-1-S14

Genes (14): C9, TBL1XR1, C1S, POLR3G, POLR3F, C4A, POLR3E, C2, POLR3H, CD82, C5, NUCLEOLIN, PLAC8, MIEN1
Column: ja4c18305_si_001.pdf-17-Atom

Genes (18): C3, NUCLEOLIN, C12orf57, TBL1XR1, BBS9, C2, POLR3H, CD82, C6, CKLF, C1S, MIEN1, CNOT11, C5, SUPT20H, C7, C9, POLR3F
Column: ja4c18305_si_001.pdf-17-Atom_1

Genes (8): C6, C12orf57, C5, C3, POLR3G, C9, C4A, C1S
Column: ja4c18305_si_001.pdf-18-Atom_2

Genes (10): BBS9, CKLF, C4A, C3, C9, C1S, SUPT20H, C6, C2, C5
Column: ja4c18305_si_001.pdf-18-Atom_3

Genes (10): C4A, C5, C7, C6, POLR3E, NUCLEOLIN, CKLF, C3, SUPT20H, C2
Column: ja4c18305_si_001.pdf-28-Atom_1

Genes (10): C3, TBL1XR1, C6, CKLF, C7, NUCLEOLIN, POLR3G, POLR3H, C5, C12orf57
Column: ja4c18305_si_001.pdf-32-Atom_1

Paper: PMC12023041
